Paper: PMC8828478
Source: Rummagene, which extracts columns of genes from supplementary tables. Genes are given as human symbols even where the study used another organism, and not in the table's order.

Column: Table_2.xlsx-Tabelle1-Table_S2_Selected_gene_sets_for_the_Fluidigm_96_96_analysis
Caption: preferred cell surface molecules to allow for flow cytometric validation of putative subsets ( **Table S2**)  Click here for additional data file
Genes (95): ABCB1, ACKR3, AICDA, AKT1, ATF3, BACH2, BANK1, BCL6, CCR1, CCR2, CCR6, CD180, CD1A, CD1C, CD200, CD24, CD27, CD300A, CD38, CD44, CD5, CD58, CD69, CD80, CD81, CD9, CDK5R1, CDKN1B, CHL1, CLEC2B, CLEC2D, CLNK, CR1, CR2, CXCR4, CXCR5, DTX1, EBF1, EGR1, FAS, FCER2, FCRL4, FOXP1, GPR183, HCK, HES1, ICAM1, ICAM2, ICAM3, IFNLR1, IL10RA, IL12RB1, IL15RA, IL18BP, IL18R1, IL27RA, IRAK2, ITGAM, ITGB1, ITGB2, KDM5D, KLF2, KLF3, KLF8, LTB, LY9, MTOR, NOTCH1, NOTCH2, NT5E, PCDH9, PRKD1, PSEN1, PSEN2, PTK2B, PTPRJ, RFTN1, RGS1, RGS2, RHOB, RORA, RUNX2, SIGLEC11, SIGLEC6, SOCS3, SOX7, TANK, TCL1A, TLR10, TNFRSF10A, TNFSF13, TNFSF13B, TNFSF4, TNFSF8, TRAF3IP3
